Paper: PMC3990579
Source: Rummagene, which extracts columns of genes from supplementary tables. Genes are given as human symbols even where the study used another organism, and not in the table's order.

Column: pone.0095220.s002.xls-Comaprison_Mtb-H_vs_A-Supplement_S2C-_Comparison_list_of_genes_identified_by_DNA_microarray_in_Rh-BMDMs_infected_with_Mtb-H_or_Mtb-A
Caption: shown with overlap. For a description of the common genes e.g. RIPK4 [42], see **Supplement S2**  Gene/Gene ontology in Rh-BMDMs infected with Mtb . Various gene ontology identified in Rh-BMDMs infected with Mtb-A (excel sheet 1); Mtb-H (excel sheet 2); comparison list of genes (excel sheet 3), common genes, (excel sheet 4) identified in Rh-BMDMs, Mtb-H vs. Mtb-A.(XLS)  Click here for additional data file
Genes (2304): A2M AARSD1 AASDH ABCC2 ABHD2 ABHD5 ABI3BP ABL2 ABRAXAS2 ABTB2 ACACA ACAD11 ACADM ACO1 ACOX3 ACP4 ACP5 ACSL4 ACSM1 ACSM3 ACSS2 ACTG2 ACTR2 ACTR3 ACTR5 ACVR2B ADAM10 ADAM12 ADAM17 ADAM9 ADAMTS1 ADAMTS3 ADAMTS4 ADAMTS9 ADAMTSL4 ADAR ADARB1 ADCY3 ADCY7 ADD1 ADD3 ADGRA3 ADGRB1 ADH7 ADIPOR2 ADNP2 ADORA2B ADORA3 ADPGK ADSL AFAP1 AFF1 AFF4 AGFG1 AGL AGO2 AGO3 AGPAT1 AGPAT5 AGPS AHCTF1 AHR AHSA1 AJUBA AKAP13 AKAP17A AKAP3 AKAP7 AKAP8 AKIP1 AKR1B10 ALCAM ALDH1A1 ALDH1A3 ALDH3A2 ALDH8A1 ALK ALOX5AP ALX1 ALYREF AMD1 AMFR AMHR2 AMOTL1 ANK1 ANK3 ANKFY1 ANKRA2 ANKRD10 ANKRD17 ANKRD42 ANKRD49 ANKRD6 ANKS1A ANLN ANO2 ANTXR1 ANTXR2 ANXA7 AOAH AP1B1 AP3M1 AP4B1 APBB3 API5 APLN APOBEC3B APOM APP AQP3 AQP8 AR ARAP1 ARC ARCN1 ARF3 ARF4 ARF6 ARFGAP3 ARGLU1 ARHGAP12 ARHGAP18 ARHGAP24 ARHGAP30 ARHGAP35 ARHGAP5 ARHGAP6 ARHGEF10 ARHGEF17 ARHGEF5 ARHGEF6 ARHGEF7 ARID5A ARIH1 ARIH2 ARK2C ARL1 ARL15 ARL3 ARL4A ARL5B ARL6IP5 ARMC1 ARMC10 ARMCX5 ARNT ARNT2 ARRB1 ARRDC3 ARSI ARSJ ASAH1 ASAP1 ASAP3 ASB7 ASIP ASNS ASPH ASPM ASRGL1 ATAD2 ATCAY ATF2 ATF3 ATF4 ATF6 ATL2 ATOSA ATP10D ATP11A ATP11B ATP2B1 ATP2B4 ATP6AP2 ATP6V1B1 ATP6V1C1 ATP6V1C2 ATP6V1G2 ATP6V1G3 ATP6V1H ATP8B2 ATP8B4 ATRIP ATXN1 ATXN10 AUH AURKB AXL AZI2 AZIN1 B3GALNT1 B3GALT4 B4GALT1 B4GALT4 BACE2 BACH1 BAG3 BAG4 BAIAP2 BAMBI BANP BARX2 BASP1 BATF BAZ1B BAZ2B BCAS3 BCAT1 BCL11A BCL3 BCL6 BCLAF1 BCOR BCR BCS1L BFSP1 BHLHE41 BID BLCAP BLID BLNK BMAL1 BMP4 BMPR2 BNIP3L BNIPL BORCS5 BRCA1 BRD2 BRF2 BRI3BP BRIX1 BRK1 C19orf25 C1QA C1QTNF1 C3 C5AR2 CA11 CA12 CABLES2 CABP5 CACNB3 CACNG1 CACNG7 CADPS2 CALCRL CALD1 CALR CALU CAMK2A CAMK2D CAMK2G CAMKK2 CAMP CANT1 CANX CAPN3 CAPRIN1 CAPRIN2 CAPS CAPZA2 CARS2 CASD1 CASP1 CASP8AP2 CAT CATSPER2 CAVIN1 CAVIN2 CBFA2T3 CBFB CBL CBLL1 CBX5 CBX6 CCDC134 CCDC71 CCL15 CCL18 CCL2 CCL20 CCL5 CCN4 CCNB1IP1 CCND1 CCND2 CCNE2 CCNG2 CCNO CCNT2 CCP110 CCR7 CCSER2 CD14 CD248 CD2AP CD53 CD55 CD68 CD70 CDC16 CDC25A CDC42 CDC42BPB CDC42SE2 CDC50A CDCA4 CDCP1 CDH13 CDH2 CDK13 CDK14 CDK16 CDK20 CDK6 CDK7 CDKN1A CDKN2A CDKN2AIP CDKN2C CDKN2D CDKN3 CDO1 CDON CDX1 CDYL CEBPA CEBPD CEBPE CELF1 CELSR3 CEMIP CENPH CENPM CEP120 CEP162 CEP68 CEP97 CERK CERS2 CERS4 CES2 CFAP298 CFH CFHR1 CFLAR CFTR CGA CGRRF1 CHD1 CHD4 CHEK1 CHEK2 CHL1 CHM CHMP1A CHN1 CHORDC1 CHPF2 CHRAC1 CHRD CHRNA5 CHRNB1 CHST10 CHST11 CHST14 CHST15 CHST7 CHSY1 CHSY3 CIAO3 CIART CITED4 CKAP5 CKS1B CKS2 CLCN3 CLCN6 CLDN11 CLDN12 CLEC16A CLEC1A CLEC7A CLIC4 CLINT1 CLIP3 CLK1 CLK2 CLOCK CLSTN1 CLTC CMIP CMPK1 CMTM8 CNR1 CNST CNTN6 COL11A1 COL12A1 COL14A1 COL15A1 COL1A1 COL1A2 COL3A1 COL4A5 COL6A1 COL6A2 COL6A3 COLEC12 COPB2 COPG2 COQ10B COQ8A COX11 COX8C CP CPA3 CPAP CPEB4 CRABP2 CREB1 CREB3L1 CREB3L2 CREB3L4 CREB5 CREBBP CREBL2 CREG1 CREM CRK CROT CRTAC1 CRYAB CRYBA4 CSGALNACT2 CSNK1E CSNK1G1 CSRP2 CSTF2T CSTPP1 CTBP2 CTDSP2 CTDSPL CTH CTNNA1 CTNNAL1 CTNNB1 CTNND1 CTPS1 CTSB CTSC CTSS CTTN CUL1 CUX1 CXCL1 CXCL10 CXCL3 CXCL6 CXCL8 CXCR4 CXCR5 CXXC5 CYBB CYBRD1 CYFIP1 CYP17A1 CYP19A1 CYP1A1 CYP1B1 CYP20A1 CYP24A1 CYP26A1 CYP26B1 CYP2R1 CYP39A1 CYP4F12 CYTIP DACH1 DACT3 DAZAP2 DCAF13 DCAF17 DCAF4 DCAF6 DCAF8 DCBLD2 DCN DCTN1 DDAH2 DDB1 DDIT3 DDIT4 DDIT4L DDX17 DDX28 DDX39A DDX5 DENND2B DENND2D DENND5A DEPTOR DERL1 DESI2 DGCR2 DGCR6 DGKA DGLUCY DGUOK DHRS3 DHTKD1 DHX40 DHX9 DIAPH1 DIAPH2 DIDO1 DIMT1 DLC1 DLD DLG1 DLG4 DLG5 DLL1 DLL3 DLX5 DMGDH DMTF1 DMXL1 DNAJA1 DNAJA2 DNAJA4 DNAJB1 DNAJB13 DNAJB2 DNAJB4 DNAJC1 DNAJC10 DNAJC11 DNAJC21 DNAJC27 DNER DOCK11 DOCK2 DOCK6 DOCK7 DOP1B DPEP3 DPH1 DPYD DPYSL3 DR1 DRAP1 DST DSTYK DTNBP1 DUOXA1 DUSP1 DUSP10 DUSP15 DUSP6 DYNC1I2 DYNC1LI2 DYNC2LI1 DYNLL2 DYRK2 DYRK3 E2F1 E2F4 EAF2 EBF1 ECSIT EDEM1 EDEM3 EDF1 EDN1 EDN2 EDNRB EEA1 EED EEF1A2 EEF1D EFCAB7 EFNA4 EFNB1 EFS EGFR EGR1 EGR3 EHBP1 EHMT1 EID2 EIF2B5 EIF4G1 EIF4G2 EIF4G3 ELAVL1 ELF4 ELK3 ELK4 ELL ELMO2 ELOB ELOVL3 ELOVL4 EMC1 EMC9 EME1 EMG1 EN1 ENC1 ENDOD1 ENO2 ENPP2 ENTPD7 EP300 EP400 EPAS1 EPB41 EPB41L1 EPB41L2 EPB41L3 EPB41L4B EPC1 EPHB4 EPM2A EPN2 EPS8 ERBB3 ERCC6 EREG ERLEC1 ERMP1 ERN1 ERO1A ERRFI1 ESR1 ESR2 ETF1 ETHE1 ETS1 ETV1 ETV4 ETV5 EVI5 EVX1 EWSR1 EXOC2 EXOC4 EXOSC8 EXT1 EXT2 EYA1 EZH2 F11R F2 F2R FAAP20 FAAP24 FABP4 FADD FADS1 FAM107B FAM111A FAM117A FAM13A FAM167B FAM20B FAM219A FAM3C FAM53B FANCL FAP FBN1 FBXO15 FBXO21 FBXO30 FBXO32 FBXO38 FBXW10 FBXW11 FBXW7 FCGR3A FECH FEM1B FER FERMT3 FEZ2 FGD4 FGD6 FGF12 FGF18 FGF2 FGF7 FGF9 FGR FH FHL2 FHOD3 FIGLA FKBP4 FKBP6 FKBP9 FKRP FLI1 FLNA FLNC FN1 FNBP1 FOCAD FOS FOSB FOSL1 FOXA1 FOXE1 FOXF1 FOXJ2 FOXL2 FOXM1 FOXN3 FOXO1 FOXO3 FOXO4 FRMD4A FRS2 FRS3 FSTL1 FUT6 FZD3 FZD4 FZD5 FZD6 G2E3 G3BP2 GAB1 GABARAPL2 GABBR2 GABPB1 GABRE GADD45A GADD45B GADD45G GAL3ST2 GALNT1 GANAB GAPVD1 GAS2L1 GASK1B GATM GBE1 GBP1 GBP3 GC GCG GCLC GCN1 GCSH GDF15 GDNF GEM GEMIN5 GFER GFI1 GFRA3 GGA3 GGCT GH2 GIT2 GJA1 GLCCI1 GLCE GLI2 GLIPR2 GLIS2 GLIS3 GLS GM2A GMEB2 GMFB GMNN GNA13 GNAI1 GNAZ GNB5 GNG12 GNG2 GNL3 GNRH1 GOLGA2 GOLGA3 GOLPH3L GOSR1 GPALPP1 GPBP1 GPBP1L1 GPC4 GPCPD1 GPR135 GPR137B GPR150 GPR155 GPR162 GPR4 GPR61 GPR68 GPR78 GPRC5B GPRC5C GPRC6A GPS2 GRB2 GREM1 GRHL1 GRIN2C GSE1 GSG1 GSR GSTO2 GTF2A1 GTF2H1 GTF2H3 GTF2IRD1 GTF3C1 GTF3C4 GTPBP3 GUCY1A1 GUCY1A2 GUCY1B1 GUCY2C GUCY2D GUCY2F H1-10 H1-2 H2AJ H2BC15 H2BC5 HBEGF HCFC1 HDAC3 HDAC4 HDAC5 HDAC6 HDAC8 HECTD2 HECW2 HENMT1 HERC2 HES6 HEXIM1 HEY1 HEYL HHAT HIC1 HIF1A HILPDA HINFP HIP1R HIPK3 HIVEP2 HK2 HLA-DPA1 HLA-DRA HLA-DRB4 HLX HMGA2 HMGB1 HMGN1 HMOX1 HMX2 HNF1A HNF4A HNRNPA0 HNRNPDL HNRNPU HOMER3 HOXA5 HOXA9 HOXB5 HOXB6 HOXB7 HOXB9 HOXC4 HOXC6 HOXC8 HOXC9 HOXD3 HPS6 HRH3 HS2ST1 HS3ST5 HS6ST2 HSD11B1 HSD17B4 HSD17B6 HSF2BP HSP90AA1 HSP90AB1 HSPA1L HSPA2 HSPA4 HSPA8 HSPB1 HSPD1 HSPG2 HSPH1 HTATIP2 HTR2B HTT HUS1 HYAL2 HYOU1 IBTK ICA1 ICAM3 ICAM4 ICMT ID1 ID2 ID4 IDH3A IDI1 IDI2 IDO1 IER2 IER5 IFFO1 IFI16 IFI30 IFI44 IFIH1 IFIT1 IFIT1B IFIT2 IFIT3 IFNA10 IFNA14 IFNA17 IFNA21 IFNA5 IFNA6 IFNA7 IFNA8 IFNE IFNGR2 IFNW1 IFT70A IFT80 IGDCC4 IGFALS IGFBP5 IGSF3 IHH IKBIP IKZF5 IL11 IL13RA1 IL17RA IL1A IL1B IL1RN IL23A IL33R IL5 IL6 ILF3 IMMP2L IMP4 IMPA2 IMPACT INIP INO80D INPP4B INPPL1 INTS12 INTS2 INTS5 INTS7 INTU IP6K2 IPMK IRAK1 IRAK3 IRF2 IRF3 IRF4 IRF5 IRF6 IRF7 IRF8 IRF9 IRS2 ISG15 ISLR ITGA10 ITGA11 ITGA5 ITGA6 ITGA8 ITGB1 ITGB5 ITGBL1 ITIH3 ITSN1 ITSN2 JADE1 JAK2 JARID2 JAZF1 JMY JPH3 JUN JUNB JUND KANK1 KANK2 KAT2B KAT5 KBTBD8 KCNA3 KCNE4 KCNIP2 KCNJ2 KCNK5 KCNMA1 KCNN2 KCTD12 KCTD2 KCTD20 KDM4C KDM4D KDM5B KDM8 KEAP1 KHDC1 KIF13B KIF1B KIF20A KIF23 KIF24 KIF27 KIF3A KIF7 KIT KLF10 KLF13 KLF15 KLF2 KLF4 KLF6 KLF7 KLF9 KLHL21 KLHL24 KLHL41 KLHL42 KLK14 KLK6 KLK9 KMT2C KMT5A KNTC1 KPNA6 KRT7 KRTAP1-1 KTN1 L3MBTL3 LAMA4 LAMA5 LAMC1 LAMP2 LAT2 LBH LCOR LDHC LEFTY1 LEPR LGI1 LHFPL2 LHX1 LHX5 LIF LIFR LILRB3 LIMA1 LIN7C LITAF LIX1L LMAN1 LMCD1 LMTK2 LNX1 LOX LPAR1 LPAR5 LPCAT2 LPCAT3 LPIN2 LRATD2 LRCH3 LRIF1 LRP10 LRP5 LRRC15 LRRC8C LSM14B LTA LUM LUZP1 LXN M6PR MAB21L1 MACF1 MAFB MAFF MAFG MAGT1 MAL MAML1 MAML2 MAML3 MAN1A1 MANBA MAOA MAOB MAP1A MAP1B MAP2K1 MAP2K4 MAP2K7 MAP3K10 MAP3K11 MAP3K13 MAP3K20 MAP3K3 MAP3K7CL MAP3K8 MAP4 MAP4K4 MAP4K5 MAPK1IP1L MAPK3 MAPK6 MAPK8 MAPRE1 MARCKS MAT2A MATCAP2 MAX MBIP MBNL1 MBNL2 MBTPS1 MCFD2 MDM2 MDM4 MECP2 MED13L MED19 MED21 MED23 MEF2D MEOX2 MET METTL17 MEX3B MFAP3 MFGE8 MFN2 MFSD2A MFSD6 MGARP MGRN1 MIB1 MICALL1 MICB MID1IP1 MINPP1 MIS18BP1 MITF MKLN1 MKNK2 MKRN1 MLLT10 MLYCD MMD MME MMP10 MMP12 MMP13 MMP14 MMP2 MMP3 MMP9 MN1 MNT MOGAT1 MOK MORC4 MPHOSPH10 MPHOSPH8 MPP1 MPP3 MPPE1 MR1 MRAP MRM3 MRPS6 MRTFA MSN MSRB3 MSX1 MTA2 MTARC1 MTERF1 MTERF3 MTFP1 MTFR2 MTIF3 MTMR11 MTMR2 MTMR6 MTOR MTPN MTX2 MUTYH MVK MXD4 MXRA5 MYC MYCN MYEF2 MYH10 MYH9 MYLK MYO1B MYO1D MYO9B N4BP2L1 N4BP2L2 NAA30 NAB1 NACC1 NACC2 NADK NAF1 NANS NAP1L2 NAP1L3 NAPB NARS1 NARS2 NAV2 NBAS NCKAP1 NCOA2 NCOA4 NCOA6 NCOA7 NCOR1 NCSTN NDP NDRG3 NDST1 NDUFA5 NDUFAF5 NECTIN3 NEDD4 NEFM NEIL3 NEK11 NEK2 NEK4 NEK6 NEURL3 NF2 NFASC NFAT5 NFATC1 NFATC4 NFIA NFIL3 NFKB1 NFKB2 NFKBIA NFKBIE NFKBIZ NFX1 NFYB NIBAN1 NID2 NIF3L1 NIN NIPA1 NIPBL NKRF NLRP3 NMB NME2 NMT1 NNT NOAZFP NOCT NOG NOLC1 NOP56 NOP58 NOPCHAP1 NOTCH1 NOTCH2 NPAT NPEPPS NPHP3 NPM1 NPRL2 NPS NPY1R NQO1 NQO2 NR2C2 NR2C2AP NR2F1 NR2F2 NR3C1 NR4A2 NR4A3 NR5A2 NR6A1 NRAS NRG2 NRIP1 NRM NSF NSMAF NSMCE2 NSMCE3 NT5C3A NTHL1 NTNG2 NTRK2 NTSR1 NUB1 NUBP2 NUDT9 NUMB OAS3 OAZ2 OCRL ODC1 OGDH OLFML2A OMA1 OPHN1 OPN5 OPTN OR56B4 OR7A10 OR7C2 ORAI1 OS9 OSBP OSBPL2 OSBPL8 OSGIN1 OSR2 OTOF OTUB2 OTUD7B OXSM P2RY10 P3H2 P4HA1 P4HA3 PACS1 PAICS PAK1 PAK4 PAK5 PALB2 PALLD PAM PAPOLB PAPSS1 PAPSS2 PARD3 PARM1 PARP14 PARP4 PARP9 PARS2 PARVA PASK PAWR PAX2 PAX3 PAX4 PAX7 PBLD PCDH1 PCDH18 PCDH19 PCDH7 PCDHGA7 PCM1 PCMTD1 PCNX1 PCOLCE PCSK5 PCYOX1 PCYT1A PCYT2 PDCL PDCL3 PDE2A PDE3A PDE4DIP PDE7A PDE7B PDGFC PDK4 PDLIM7 PDXP PDZRN3 PELO PER1 PEX5L PFAS PFN2 PGAP3 PGC PGGT1B PGM2L1 PGRMC1 PGRMC2 PHACTR4 PHB2 PHC3 PHETA1 PHF2 PHGDH PHKB PHLDA1 PI15 PI4KA PID1 PIGC PIK3AP1 PIK3C2A PIK3CB PIK3IP1 PIK3R1 PIK3R2 PIK3R4 PILRA PIMREG PIN1 PIP4K2A PIP4P2 PIP5K1A PIP5K1B PITPNM3 PITX2 PJA2 PLA1A PLA2G4C PLA2R1 PLAG1 PLCD3 PLCL2 PLEKHB2 PLEKHF1 PLEKHJ1 PLK1 PLK2 PLOD2 PLS3 PLXNA2 PLXNB1 PLXND1 PMAIP1 PMEL PMEPA1 PML PMS2 PNKD PNLIPRP1 PNP POGZ POLDIP3 POLG2 POLH POLR1H POLR2G POLR3B POLR3G POLR3K POLRMT POR POSTN POU1F1 POU2F1 POU2F2 POU3F1 POU4F1 POU4F2 POU4F3 PPA1 PPARA PPARD PPARG PPFIA4 PPFIBP1 PPIE PPIG PPIH PPM1A PPM1D PPP1CB PPP1R10 PPP1R12A PPP1R14C PPP1R15A PPP1R2 PPP1R3B PPP1R3C PPP2R2A PPP2R2B PPP2R3A PPP3CA PPP3CB PPP3R1 PPP4R2 PPP6R3 PPRC1 PRDM1 PRDM10 PRDM2 PRELID3B PREX1 PRKAA1 PRKACA PRKAG2 PRKAR1A PRKCD PRKCH PRKDC PRKG1 PRMT1 PRMT3 PRMT6 PRND PRPH PRPS1L1 PRRG2 PRRX1 PRSS21 PSIP1 PSKH1 PSMC3IP PSMD14 PSME3 PSRC1 PSTK PSTPIP1 PSTPIP2 PTBP3 PTGER2 PTGER4 PTGES PTGFRN PTGS2 PTH2 PTN PTP4A1 PTP4A2 PTP4A3 PTPA PTPN11 PTPN12 PTPN13 PTPN14 PTPN21 PTPN3 PTPN6 PTPRA PTPRD PTTG1 PTX3 PUDP PUM2 PURA PWWP3B PYCARD PYGO1 QKI QPCT RAB11A RAB18 RAB1A RAB31 RAB33B RAB4A RAB5B RAB6A RAB7A RAB9A RABIF RAD1 RAD18 RAD23B RAD54B RAD9A RAF1 RAI14 RALA RALGDS RAMP3 RAP2B RAPGEF1 RAPGEF5 RAPGEF6 RARA RARB RARG RASD1 RASL10A RASSF5 RASSF9 RB1 RB1CC1 RBBP6 RBBP9 RBCK1 RBM15 RBM17 RBM25 RBM28 RBM34 RBM39 RBM48 RBM8A RBMS1 RBP7 RBPJ RCAN1 RCAN2 RCAN3 RCBTB2 RCOR3 RDH13 RDH16 RECK REL RELA RELB REM2 RERE RERG REST RETSAT REV3L RFC1 RFLNA RFX2 RFX3 RFX4 RFX5 RFXANK RFXAP RGS10 RGS16 RHEBL1 RHOBTB3 RHOQ RIMS4 RING1 RINT1 RIOX2 RIPK2 RIPK4 RMI2 RNASEH2A RND1 RNF103 RNF125 RNF141 RNF20 RNF214 RNF38 RNF41 RNF7 ROBO1 ROBO3 ROR2 RORA RORC RP2 RPA2 RPL17 RPRM RPS6KA3 RPS6KB1 RPUSD2 RRAGD RRBP1 RRM2B RS1 RSKR RSPH1 RSRC1 RSRP1 RTF1 RTL6 RTN3 RTN4 RUNX1 RUNX2 RUVBL2 RXRA RXRB RXRG RYBP S100A14 S1PR1 SACM1L SACS SAFB SAG SALL2 SAP130 SAR1A SAR1B SATB2 SAV1 SBDS SBSN SCAF11 SCD SCFD1 SCFD2 SCG2 SCGB1A1 SCLT1 SCT SCYL2 SCYL3 SDC4 SDCBP SDCBP2 SDCCAG8 SDHD SEC11C SEC14L1 SEC23A SEC24D SEC61A1 SEC61G SECTM1 SEL1L3 SELENOP SELENOS SELPLG SEMA3C SEMA5B SENP8 SEPTIN11 SERBP1 SERINC1 SERINC2 SERINC3 SERP1 SERPINA1 SERPINB9 SERPINC1 SERPINE1 SERPINE2 SERPINF1 SERPING1 SERPINH1 SESN3 SET SETD3 SETD7 SETDB1 SF1 SF3A3 SF3B1 SFMBT1 SFR1 SFRP1 SFRP4 SGCB SGF29 SGK1 SGMS2 SH2B3 SH2D2A SH2D3C SH3PXD2A SH3RF1 SHARPIN SIAH1 SIAH2 SIDT2 SIK3 SIM2 SIN3A SIN3B SIPA1L2 SIRT1 SIRT3 SIRT4 SIRT6 SIX4 SKA3 SKAP2 SKI SKIC3 SKIL SLAMF9 SLC11A2 SLC16A4 SLC16A5 SLC16A7 SLC17A5 SLC19A2 SLC20A1 SLC22A16 SLC25A13 SLC25A14 SLC25A36 SLC25A51 SLC26A1 SLC26A9 SLC27A2 SLC27A3 SLC27A4 SLC2A3 SLC30A1 SLC30A5 SLC32A1 SLC33A1 SLC35C1 SLC38A3 SLC39A8 SLC3A2 SLC40A1 SLC44A1 SLC44A3 SLC4A7 SLC5A7 SLC6A5 SLC6A8 SLC7A14 SLC7A5 SLC7A8 SLC7A9 SLC9D1 SLCO2B1 SLFN12 SLIT1 SLIT2 SLITRK4 SLMAP SMAD1 SMAD3 SMAD4 SMAD5 SMAD6 SMAD7 SMARCA1 SMARCA2 SMARCA4 SMARCB1 SMARCC1 SMARCC2 SMARCE1 SMC4 SMC5 SMC6 SMG6 SMPD1 SNAI1 SNAI2 SNCAIP SNIP1 SNPH SNRPA1 SNRPD1 SNX13 SNX16 SOAT1 SOCS7 SOD1 SOHLH2 SON SOX10 SOX13 SOX14 SOX17 SOX18 SP1 SP100 SP110 SP2 SP3 SP7 SPAG4 SPARC SPAST SPDEF SPECC1 SPEG SPIB SPIC SPMIP5 SPON2 SPOUT1 SPTLC1 SQSTM1 SRC SREBF1 SRF SRP54 SRPK1 SRPK3 SRRM2 SRRT SRSF2 SS18 SSBP3 SSBP4 SSH2 SSR1 ST3GAL6 STAG1 STAM2 STARD13 STARD3NL STAT1 STAT2 STAT3 STAT4 STAT5A STC1 STC2 STIM1 STIP1 STK35 STK38 STK38L STMN1 STOM STRBP STRN3 STX16 STX2 STXBP3 STYXL1 SUDS3 SUFU SUGP2 SULF2 SUPT6H SURF2 SURF4 SWAP70 SYNE1 SYNM SYPL1 SYT12 TAB2 TACC1 TACC2 TACR3 TADA2A TAF1D TAF4B TAF5 TAF6 TAF7 TAF9 TAF9B TAMM41 TANK TAOK3 TAPT1 TAX1BP3 TBC1D1 TBC1D16 TBC1D8 TBC1D8B TBC1D9 TBKBP1 TBL2 TBPL1 TBX3 TBX4 TCEA1 TCEAL7 TCF12 TCF20 TEAD1 TEAD2 TECR TEF TEKT2 TEKT4 TENT4B TENT5A TENT5C TEX11 TEX14 TFAP4 TGFB1I1 TGFBR1 TGFBR2 TGM2 THAP5 THAP8 THBD THBS2 THNSL1 THOC1 THRA THRAP3 TICAM1 TIFA TIMELESS TIMM17A TIMM44 TIMP3 TIPARP TIPIN TJP2 TLE1 TLK1 TLN1 TLR4 TM2D3 TMBIM6 TMC6 TMC8 TMED7 TMEM115 TMEM158 TMEM17 TMEM245 TMF1 TMT1A TNC TNF TNFAIP1 TNFAIP3 TNFRSF10C TNFRSF11A TNFRSF14 TNFRSF18 TNFRSF19 TNFSF11 TNFSF13B TNIP1 TNKS TNS2 TOB1 TOLLIP TOMM70 TOP2B TOR1A TOR1B TP53I3 TP63 TP73 TPBG TPM2 TPMT TPO TRAF2 TRAF3IP2 TRAF4 TRAF6 TRAF7 TRAK2 TRAPPC2 TRAPPC2L TRAPPC9 TRERF1 TRH TRIB1 TRIB2 TRIM13 TRIM14 TRIM16 TRIM2 TRIM21 TRIM24 TRIM27 TRIM29 TRIM56 TRIM63 TRIM69 TRIM8 TRIO TRIOBP TRIP12 TRIT1 TRMT13 TRPC1 TRPM6 TRPS1 TRPV4 TRPV6 TSC22D1 TSC22D3 TSGA10 TSHZ1 TSPAN31 TTBK1 TTC23 TTC3 TTC39C TTC5 TTK TUBA1A TUBA4A TUBE1 TUBGCP4 TULP4 TWIST1 TWIST2 TWSG1 TXLNA TXLNG TXN2 TXNDC2 TXNIP TXNRD1 TYMP TYRP1 UBAC2 UBALD1 UBAP2L UBC UBD UBE2B UBE2D2 UBE2D3 UBE2G2 UBE2H UBE2J1 UBE2Q2 UBE2V1 UBE2W UBE3A UBE3B UBE4A UBIAD1 UBQLN1 UBR7 UBTD2 UCHL3 UCK2 UGCG ULBP1 ULBP2 ULK2 UNC119 UPP1 USO1 USP10 USP12 USP18 USP30 USP33 USP38 USP45 USP47 USP9X USPL1 UTP14A UTP20 UXS1 VAMP1 VAMP7 VAV1 VAV3 VCAM1 VCL VLDLR VMP1 VPS13A VPS45 VWA8 VWC2 WAPL WASF3 WASL WDR6 WIPF1 WLS WNT10B WNT5A WSCD1 WT1 WTAP XRN2 YARS1 YBX1 YJU2B YPEL2 YTHDF1 YWHAB YWHAE YWHAZ YY1 ZAP70 ZBED1 ZBTB10 ZBTB16 ZBTB17 ZBTB20 ZBTB3 ZBTB4 ZBTB40 ZBTB49 ZBTB7A ZBTB7B ZBTB8A ZC3H12A ZC3H8 ZC3HC1 ZCCHC10 ZCCHC2 ZCCHC24 ZDHHC3 ZEB1 ZER1 ZFC3H1 ZFHX4 ZFP36 ZFP36L1 ZFP36L2 ZFP64 ZFP91 ZFPM1 ZFR ZFX ZIC4 ZMAT3 ZMPSTE24 ZNF106 ZNF132 ZNF141 ZNF165 ZNF174 ZNF180 ZNF184 ZNF189 ZNF205 ZNF207 ZNF211 ZNF217 ZNF224 ZNF226 ZNF23 ZNF232 ZNF239 ZNF250 ZNF254 ZNF267 ZNF276 ZNF292 ZNF311 ZNF331 ZNF350 ZNF385B ZNF410 ZNF423 ZNF433 ZNF436 ZNF442 ZNF484 ZNF502 ZNF598 ZNF610 ZNF611 ZNF616 ZNF622 ZNF644 ZNF653 ZNF655 ZNF675 ZNF687 ZNF688 ZNF706 ZNHIT3 ZRANB1 ZRSR2 ZSCAN16 ZSCAN21 ZUP1 ZW10 ZWILCH ZXDB ZZZ3

Column: pone.0095220.s002.xls-Common_genes_Mtb-H_vs_A-Unnamed_2
Genes (45): ACSM3 ADAMTS4 AIF1 ALOX5AP ARHGAP30 C1QA C2CD4A CCL18 CCL20 CCN4 CXCL3 CYP24A1 CYP39A1 FAAP20 FAM167B G2E3 GDF15 HLA-DRA IFIT1 IL11 IL23A ITSN2 LILRB3 LPL LRCH3 MEX3B MMP10 MPHOSPH8 MRC1 NAP1L2 NAPB NDP NEIL3 PIMREG POP1 POU2F2 RASEF RIPK4 SDCCAG8 SLC40A1 SLCO2B1 SPIB USP18 ZFHX4 ZIK1
